Paper: PMC8718917
Source: Rummagene, which extracts columns of genes from supplementary tables. Genes are given as human symbols even where the study used another organism, and not in the table's order.

Column: Table_2.DOCX-0-Previously_reported_PN_loci_1
Caption: of genotyping, quality control and imputation of the HUNT sample is given in the **Supplementary Material**  Click here for additional data file
Genes (5): CEP72 IL2RA PRPH VAC14 XIRP2
